Source: Rummagene, which extracts columns of genes from supplementary tables. Genes are given as human symbols even where the study used another organism, and not in the table's order.

Genes (12): ABCG5, LPL, PPARA, PCSK9, CETP, ABCG8, APOC3, LDLR, APOB, HMGCR, NPC1L1, ANGPTL3
Column: 12944_2024_2218_MOESM1_ESM.xlsx-Table_S3-Unnamed_1; 12944_2024_2218_MOESM1_ESM.xlsx-Table_S3-Unnamed_3; 12944_2024_2218_MOESM1_ESM.xlsx-Table_S11-Unnamed_1; 12944_2024_2218_MOESM1_ESM.xlsx-Table_S12-Unnamed_1; 12944_2024_2218_MOESM1_ESM.xlsx-Table_S13-Unnamed_1; and 1 more

Genes (11): APOC3, PCSK9, NPC1L1, CETP, ANGPTL3, LPL, ABCG8, LDLR, ABCG5, APOB, HMGCR
Column: 12944_2024_2218_MOESM1_ESM.xlsx-Table_S15-Unnamed_1; 12944_2024_2218_MOESM1_ESM.xlsx-Table_S16-Unnamed_1; 12944_2024_2218_MOESM1_ESM.xlsx-Table_S17-Table_S17_Statistical_power_estimates_for_drug-target_MR_analyses_using_alternative_effect; 12944_2024_2218_MOESM1_ESM.xlsx-Table_S18-Unnamed_1; 12944_2024_2218_MOESM1_ESM.xlsx-Table_S19-Unnamed_1

Genes (5): PCSK9, APOC3, NPC1L1, ABCG8, ABCG5
Column: 12944_2024_2218_MOESM1_ESM.xlsx-Table_S20-Table_S20_Association_of_genetic_mimicry_of_lipid-modifying_drugs_with_risk_of_IPF_accounting_for_LD_structure_r2_0_2_r2_0_1_r2_0_01_r2_0_001

Paper: PMC11293199
